Paper: PMC6667479
Gene lists read by software from the paper's tables and supplementary files (Rummagene). Names were converted to human gene symbols, whatever the organism studied; row order is not kept.

Column: 41598_2019_47343_MOESM12_ESM.xls-Supplemental_Table_S6-Gene_name
Caption: list of genes for which alternative splicing is detected for each comparison (Supp. Tables S6–**S8**)  Table S8
Genes (227): PLPPR3, COL6A1, SRPK2, KLHDC8B, HNRNPA1, ANKRD36B, TMEM254, MSTO1, PPAN-P2RY11, FCHSD2, DEK, EIF2B5, CNIH4, PSMA4, CNPY3, BAZ2A, NSMF, WDR55, ACOX1, GEMIN7, SUPT20H, UCK1, ICMT, ABHD12, ARID1B, MAGOH, GOLGA8R, DPY19L2, ZMYND11, NELFCD, NIN, PLXNB1, BIN3, CHTOP, RPL13, SQSTM1, CEPT1, SLC25A44, TMEM214, RBMX, MRTFA, ADGRB1, NRIP3, LRCH3, SS18, CLUH, PFDN6, SRSF11, GGT5, NAPEPLD, TMPO, TESK1, TENT2, KIF3B, TOLLIP, ACSL1, RANBP17, PIKFYVE, KIDINS220, PFKM, TCOF1, IVNS1ABP, ERCC1, HNRNPH1, FHL1, SKIC2, HFE, EEIG1, WDR54, SSR1, SPOUT1, TXN2, HMGXB4, SH3BP5L, DDX39B, STYXL1, EXOSC10, DELE1, ZRANB2, COMMD9, PPM1B, UBXN8, PDLIM7, ACKR1, ZNF200, TBC1D25, PDE2A, WWOX, BRD1, SRSF5, MIGA2, LAMC2, HIVEP2, TIMM8B, TCF12, MAN2B1, MCM7, SORBS2, RIOK3, RBM22, LMO1, FKBP10, MAGOHB, OGT, NT5C, ZNF490, RPL8, MAP3K4, PRAME, HNRNPA2B1, INTS15, PHYKPL, BCS1L, TENT4B, SLC4A7, CUL2, NFS1, AKT1S1, BPTF, PLAT, PARP12, POP4, NOL8, BYSL, BCAP31, CLPB, WBP1, ITGB1BP1, FBXL18, CSNK1E, ZNF26, LOXL2, GPATCH4, POLR1B, FIBP, TRAPPC4, ABHD11, PBXIP1, SLC4A2, RPL26L1, TRIM26, FAHD2B, ZNF786, OPCML, DPYD, RGP1, CDC27, THOC5, MCM5, TFE3, SVIL, ZFAT, USP15, BCAT2, GMPPA, TMEM239, SMOX, BUD23, SEC16A, PARP6, YTHDF3, VIPR1, TBC1D17, PNPT1, KIAA0753, TDRD10, TTC19, MLPH, COL6A2, KLF16, TTC3, LCMT1, IDUA, IRF4, CAMK1G, RASA4, ATAD3B, PBX3, GSTM4, USF2, ACOT1, FDPS, ACY1, HMGB1, LRP10, ARMC5, PIK3R3, RRP7A, STRN3, GABPB1, ZNF107, CLEC16A, HNRNPU, MOV10L1, ASPH, ENTR1, RBBP5, ODF2L, PSAP, CUL4A, MED24, COQ9, PLCB1, TMEM167B, TACC1, MYO9A, TXNRD2, GSN, SQLE, LRRFIP2, SLC9A8, SRRT, UBE2A, EPB41L1, PTPMT1, SNX3, MSANTD2, CREB3L3, MOCS2, LTBP4, DNAJC4, ZC3H7B, HGH1, OTUD5, ASB7, LZTR1, DNAJB2

Column: 41598_2019_47343_MOESM8_ESM.xls-Supplemental_Table_S4-Genes
Caption: 231 enriched transcription factor binding site motifs mapped to 184 unique genes (Supp. Table **S4**)  Table S4
Genes (176): TCF4, FOXP2, IRF5, EVX1, KLF14, FOXF1, CDC5L, RFX2, PROX1, KLF16, MTF1, SMAD2, SP2, MBD2, WT1, EGR4, ZEB1, KLF15, RXRB, DRGX, STAT2, ELF2, DLX1, ATF2, BARX1, VAX1, FOXB1, USF2, HNF1A, MESP1, GSX1, IRF1, USF1, FOXJ2, SNAI1, TP73, PAX5, RARG, TBX4, GSX2, FOXA2, TBX5, FOXG1, KLF6, CLOCK, FOXC2, BPTF, IRF9, EGR1, ZFHX3, SOX13, BACH1, EHF, ARNT2, ALX1, IRF8, SRY, SPIC, FIGLA, TEF, NR1I2, PROP1, HEY1, RARA, FOXL1, OTX1, KLF12, MYCN, FOXM1, KLF13, SNAI2, SPI1, TBX3, EPAS1, FOXD2, FOXC1, MNT, MEF2B, PITX2, ETS2, HMX1, TCF12, FOXO4, PITX1, SRF, HMGA1, EGR2, FOXD3, BMAL1, IRF4, FOXA1, GFI1, FOXO1, VDR, NRF1, JUNB, MITF, FOXK1, ZFX, ETV1, MAZ, FUBP1, KLF1, FOXA3, HES7, IRF7, LMX1A, ZIC2, LMX1B, BATF, ELF1, ASCL2, FOXF2, RFX5, LHX3, ETV2, GSC, HES5, PURA, IKZF1, MAFA, MSX2, IRF2, TBX2, OTX2, TFDP1, HEY2, IRX2, MEF2C, IRX3, SP3, E2F1, ZBTB6, VENTX, RREB1, CPEB1, KLF4, FOXO3, TBX1, MYF6, MEF2D, MAFG, SOX7, PRDM1, FOXQ1, ATF6, EVX2, THAP1, MNX1, TFEB, MLX, MSX1, MYC, SMAD4, FOXJ3, HNF1B, GFI1B, DMBX1, TBX15, SP1, IRF3, RARB, MEF2A, ID4, SOX5, AHR, TBP, CDX2, NANOG, SP4, DLX5, FOSB, E2F6, NR2E3, HIF1A, FOXP3

Column: 41598_2019_47343_MOESM10_ESM.xls-Supplemental_Table_S4-Gene_name
Caption: time point based on the PCA and hierarchical clustering analysis provided in Supplementary Fig. **S6**  Table S6
Genes (241): NFIC, RPUSD2, TM9SF1, SH2D4A, SPOCD1, SEPTIN10, CALML6, TAPT1, KDM6A, TRIM5, FIGN, LOXL2, ZNF101, AQP6, PIGO, RITA1, BHLHE40, EPS15L1, TRAPPC13, TMEM120A, NSUN4, ATG4B, MED24, DXO, INSC, NAXD, SSBP3, ATP8B2, ASPH, PDPK1, ABCD3, MUTYH, NBPF9, MANF, VARS1, CERS2, TKT, ANKRD36, ABCD4, PRRC2A, MRPL21, RAB36, CAPRIN2, ARHGEF39, PCID2, TUBA3C, CYBC1, RPRD1B, TBC1D3, APOBEC3D, HGH1, CDK10, HPS4, LZTR1, ACY1, STYXL1, CYRIB, PHF20L1, AHI1, RABGGTB, NUDT16, PDLIM3, IDH3A, NECAP1, NUP50, TMEM231, MRNIP, USP40, IFRD2, ADD1, BTF3L4, MYL6, ADSL, F2RL1, RNF215, TMEM254, CCDC74B, CEP43, WNK2, PPT2, KRT19, IRF4, DNAJB5, PSMA4, SEC24C, SUCO, DRAP1, ASAH1, GOLGA8R, HTRA2, IFT88, TJAP1, EDA2R, RPL39L, PTPN23, INO80B, LMO7, EIF3H, ENTR1, ZNF496, ICA1L, CDK11A, CDCA5, SUCLA2, CCNB1, SMC1A, RHBG, CLU, RPS8, SKIC2, CCNK, CUL2, CUL7, COQ5, TGFBI, TRIM9, VCL, ATP5MC1, KIAA0040, PSMF1, WDR81, APOBEC3F, PARP8, SAPCD1, ADI1, CLCN3, UNC45A, DPYD, TMUB2, SS18, SUPT20H, PRPF38B, CDK19, PFKM, NCAPG2, CDK16, AKNA, TPM3, FDPS, SSBP1, MTX1, CDK11B, CC2D1A, MTCH1, PICK1, PHTF1, PUSL1, PEX14, LUC7L3, SLC39A7, ENTPD4, NPIPA8, CHAMP1, RNF216, SP7, RFK, LSM6, ZBTB21, INTS14, AKAP17A, PRPSAP2, ASAP3, LETMD1, ZAN, OAS3, EIF4H, ABHD4, MANEAL, PARP16, PICALM, MCM4, TAF1D, DIP2C, AP4M1, TONSL, EHMT1, MRPS27, CTDSP1, NIPBL, NLRP1, CDCA7, TBC1D8, FAM86B1, MSRB1, POLD2, HOXB9, MCM7, ASH2L, IGSF8, SRC, POMT1, KRTCAP2, TNFRSF6B, RDH5, TEX9, STK33, MAGOH, TNK2, HLA-DMA, MGAT1, GPR162, NPIPA1, PPHLN1, MFF, VPS52, SLC29A2, PLAT, LRRFIP1, ATP5F1E, ZBTB17, MYNN, NELFCD, ARHGEF10, RGS19, ITIH1, PPP2R3B, SLC52A2, RABL2B, PRDX2, BRMS1, TTC8, TMED4, PRORP, SFPQ, KDM1B, PPIL2, DENND5A, DCPH1, ZNF18, HDAC3, TUBB3, GRIA1, BCL9, KTN1, PIEZO1, WWOX, PCGF3, EIF2B5, DMTF1, ANP32E, LRRC14

Column: 41598_2019_47343_MOESM11_ESM.xls-Supplemental_Table_S5-Gene_name
Caption: spliced in index (Comparison 1 – Supp. Table S6, Comparison 2 – Supp. Table **S7**)  Table S7
Genes (251): WASHC1, PLCB1, DMTF1, DPY19L2, VPS52, CENPL, DIP2A, KIAA0040, RPS2, FAHD2B, EML4, OAS1, WDR55, PI4KB, DDX1, SH3RF2, KDM1B, AFF1, RBMS1, ENO3, SPAG16, VRK2, SLC39A5, CHTOP, TRIP12, SPIN1, KPNA1, CD99L2, USP40, COP1, SRPK2, LRRC20, HNRNPU, FGFR1, WDR19, CLPTM1L, LRRFIP2, USP8, KHDRBS1, TUBG2, UBP1, LOXL2, PFDN6, UBE2A, DELE1, RFX2, BCAT2, RUMY1, TAF1D, RAB13, MLPH, RFC2, TMEM231, C12orf75, ACY1, ASAH2, NDRG1, SRSF5, ATG7, GSTT1, CC2D1A, CDC45, MX2, SKIC2, AHI1, TUBB3, SMN1, HNRNPH1, INSIG1, TM2D2, RIMS2, ITGBL1, EIF2B4, PPIL2, MAPK7, NELFCD, TNFRSF19, TEDC1, ENOPH1, CCNK, LAT, FANCE, ATL3, HOXB3, VARS1, TEX9, ACIN1, PHF8, SMG7, TMEM8B, SPOCD1, TCERG1, IRF4, TRAPPC12, EGFL7, FLNA, GMPPA, NCSTN, SUCLA2, TTC31, MOSPD1, LRCH3, SNRPA1, NDUFA3, TBCK, FKBP15, FKBP10, LRSAM1, ELP5, RGS3, CTPS1, DUS4L, DPYD, KHK, TENT2, ABCB6, CLK2, ZMYM3, SS18, LSM6, DDX39B, NSG2, CCNYL1, LZTR1, DXO, CNOT10, ZNF83, PDHB, PBX3, BRMS1, PIK3R3, CDK11A, GATD3, MCRIP1, PTPMT1, DNAAF10, PEX14, USP53, AIFM1, DFFA, TACC3, MAGOHB, ERCC1, S1PR1, RPL22L1, CNPY3, ERLIN2, TLN2, DESI2, ACSL6, ACAD9, EML2, MAP4, IFT88, NCKIPSD, WDR82, MAGOH, CABYR, BUD23, TNFRSF6B, COL6A3, ADD1, MBOAT2, HSPA2, KIAA0753, STK33, OGT, ACADM, MID1IP1, DPM2, GAS2L1, PIK3CB, SPTAN1, PCID2, INTS7, ZNF107, GATD1, NIN, AIF1L, LUC7L3, BTF3L4, TIRAP, NME6, ASPH, TTC19, USP6, TRAPPC13, ERCC3, PCGF3, RWDD3, VPS33B, ZNF607, TRIM27, DOT1L, MED24, EIF6, BORCS8, PTPN22, ZNF490, SFXN5, PKP1, ATAD3B, FIGN, GFOD1, TENM4, MANEAL, WNT10B, HPS4, ENTR1, TOR1AIP2, BPTF, MSRB1, FDPS, RPRD1B, THEMIS2, RNF41, TACC2, KRT19, RLIG1, CCHCR1, ASAH2B, GLB1L, PARP12, PDZD11, HGH1, GSAP, HOXC11, MCM5, IFRD2, STMP1, CSNK1E, TSPAN18, OSBPL1A, ARMCX6, MTG2, NFAT5, PTPRZ1, SLC3A2, PSMA4, DYNC2I2, GRAMD2B, RHBDF2, GOT2, SLC2A8, ABCG1, SMC1A, MLST8, PPAN-P2RY11, ADAM15, ZMYM2, USP4

Column: 41598_2019_47343_MOESM5_ESM.xls-Supplemental_Table_S1-Ensembl_Gene_ID
Caption: Relógio et al.11. This resulted in a list of 341 splicing factors (Supp. Table **S1**)  Table S1
Genes (289): POLR2H, SRSF3, LSM2, ZMAT5, DDX23, SFPQ, PRPF39, SRSF1, SNRNP27, PNN, SNRPF, FMR1, PCBP1, NCBP2, POLR2I, TXNL4A, TRA2A, SNUPN, PPAN, RBM4, ESS2, PUF60, TXNL4B, SF3B4, LSM6, HNRNPL, ELAVL3, RBM10, PRPF40B, GEMIN7, CDC5L, ELAVL2, WBP11, USP39, SRSF6, PRPF19, CLP1, PPIH, PPIG, DHX16, PRPF18, MTREX, SNRNP48, NUDT21, ELAVL4, DNAJC8, SNRPD1, TRA2B, DHX15, HNRNPC, RBMXL2, UBL5, CCAR1, HNRNPR, U2AF2, ZCCHC8, ZRSR2, CDC40, RBM25, LGALS3, PHF5A, LSM10, DHX32, SLU7, HNRNPD, DDX46, CPSF3, PCBP2, PLRG1, RBM23, SNRPB, SF3A1, PRPF38B, CELF6, SYNCRIP, LSM1, CRNKL1, WTAP, ESRP2, GEMIN6, MIP, YBX1, GEMIN4, RBFOX1, ELAVL1, HNRNPU, RBM22, STRAP, SON, ZRANB2, FXR1, HNRNPA1, PPIL1, SRSF2, SF3B2, CLK3, UPF3B, IVNS1ABP, PRPF38A, CELF4, CLK1, HNRNPAB, RBM8A, RALY, UPF1, KHDRBS1, CLN5, CWC15, PTBP2, SNRPN, WDR83, LUC7L, POLR2G, PABPN1, CLK2, PTBP1, POLR2F, HNRNPH1, HTATSF1, SF3A2, SRRM1, RSRC1, DBR1, U2AF1, CSTF2, CLASRP, CELF1, PPIE, CELF2, TOPORS, TIAL1, WAC, RBM39, BARD1, DDX5, PRPF31, SART1, NOL3, SRPK1, KHDRBS3, HRH1, RBM17, KHDRBS2, C1QBP, DHX9, PRP4K, POLR2C, ARL6IP4, NONO, NCBP1, PRMT7, HNRNPA3, PSKH1, HNRNPK, WDR77, LSM7, WDR25, TRPT1, TARDBP, SRSF4, SNRPD2, SRSF7, DEK, TCERG1, HNRNPUL1, SRSF10, TGS1, HNRNPA0, PPIL3, PPWD1, POLR2K, POLR2A, MAGOH, PPM1G, DHX35, SRPK2, PRPF3, PPP4R2, SYF2, QKI, DDX1, SNRNP200, PSIP1, SF3B5, SMNDC1, EIF4A3, ISY1, FRG1, SRSF9, DAZAP1, LSM3, CLNS1A, MELK, TSEN54, TTF2, PRPF8, POLR2E, CSTF1, ZCRB1, TSEN2, DHX38, RPS13, HNRNPH2, SART3, SNRNP35, WT1, LSM11, TFIP11, AQR, SNRPB2, SNRPD3, WBP4, UPF2, SNRNP25, YTHDC1, RBM28, TSEN34, RBM5, SNRPA1, HNRNPH3, CPSF2, SRSF5, SNRNP70, CIRSR, AFF2, NOVA1, RBM4B, POLR2B, POLR2D, POLR2J, TOP1, DDX42, SRRM2, DDX20, RBMX, TIA1, SNRNP40, FUS, PCF11, SNRPA, RBM15B, PAPOLA, SNRPC, NOVA2, CPSF7, POLR2L, TNPO3, RBFOX2, SF3A3, PRPF6, CD2BP2, SF3B3, EFTUD2, NAA38, HNRNPM, HNRNPA2B1, XAB2, NUFIP1, SF3B1, RNPS1, GEMIN5, UPF3A, MAGOHB, SF1, SNW1, CPSF1, HNRNPF, PRPF4, LSM5, HNRNPDL, LSM4, PPP1R8, THOC2, MBNL1, GEMIN8, THOC1, SRSF11, CSTF3, KHSRP, SCAF1, PRPF40A, U2AF1L4, DHX8, LUC7L3, VIRMA, HNRNPLL, ESRP1, CELF3, SMC1A

Column: 41598_2019_47343_MOESM5_ESM.xls-Supplemental_Table_S1-Associated_Gene_Name
Caption: Relógio et al.11. This resulted in a list of 341 splicing factors (Supp. Table **S1**)  Table S1
Genes (290): CDC40, ELAVL2, WBP11, SRPK2, PRPF18, DDX1, NAA38, IVNS1ABP, SF3B4, SRSF6, QKI, PRPF39, ESS2, SRSF4, PPIH, TCERG1, SNRNP48, SNRPC, GEMIN4, MIP, ZRANB2, ARL6IP4, CLK3, NUDT21, SF3A1, SRSF2, RBM8A, FUS, PRPF38B, POLR2G, LSM3, PABPN1, MAGOHB, SNRNP35, HNRNPK, SNRPB, DHX15, DEK, RBM10, RBFOX1, TOPORS, FXR1, ZRSR2, PRPF40B, LSM5, PRPF6, SF3B2, POLR2L, SNRPN, SRSF5, CLN5, RBFOX2, HNRNPU, PRPF3, SCNM1, HNRNPM, RBM15B, FMR1, SMNDC1, HNRNPR, YTHDC1, NCBP1, CSTF2, PRPF40A, HNRNPH2, POLR2D, RBM4, RSRC1, PPIL3, THOC1, VIRMA, NCBP2, RBM4B, AQR, MTREX, TRPT1, RPS13, PPM1G, TNPO3, SF3B1, DAZAP1, SON, SRSF11, SMC1A, PRPF31, UBL5, TSEN54, SRPK1, TARDBP, HTATSF1, NOVA1, DHX35, DBR1, CSTF1, HNRNPA2B1, RBM25, ISY1, EIF4A3, POLR2K, LGALS3, SRSF10, UPF3A, HNRNPA0, RBM39, SNRPA1, CLK1, CELF2, WDR25, DHX8, WDR83, CDC5L, UPF2, GEMIN5, PRPF19, SNRPD1, BARD1, LSM11, PPIG, RBMX, GEMIN6, TOP1, ELAVL4, NOVA2, SNRNP200, HNRNPAB, PPIE, PCF11, CPSF3, RBM22, LSM10, SNRPA, FRG1, PTBP2, TSEN2, KHDRBS2, SNRPF, POLR2J, DDX5, PNN, POLR2E, RALY, WDR77, SRSF9, PUF60, CD2BP2, LSM2, POLR2A, SNUPN, UPF3B, RBMXL2, SCAF1, LSM7, PTBP1, YBX1, POLR2C, PRMT7, DDX23, SNRNP25, TIA1, TGS1, ZCRB1, TXNL4B, DDX42, RBM23, ZMAT5, LUC7L, SRRM2, PRP4K, SRRM1, PPP4R2, NONO, HNRNPC, POLR2H, CWC15, SNRPD3, WBP4, CIRSR, PSIP1, PPIL1, POLR2I, CLP1, CCAR1, SNRPB2, SF3B3, CPSF7, SF3B5, SYNCRIP, PPP1R8, GEMIN7, NOL3, PCBP2, WTAP, TRA2B, CELF6, HNRNPD, PAPOLA, KHSRP, HNRNPL, HNRNPH3, SNW1, SFPQ, SF1, SF3A2, PRPF38A, RNPS1, CLASRP, CLNS1A, HRH1, CRNKL1, SNRNP40, KHDRBS3, WAC, STRAP, SRSF7, DHX32, SRSF1, CLK2, HNRNPH1, WT1, TIAL1, U2AF2, PCBP1, LSM1, LUC7L3, HNRNPF, MAGOH, RBM17, PPAN, THOC2, TXNL4A, MELK, ESRP1, SART1, UPF1, ELAVL1, KHDRBS1, RBM5, GEMIN8, PRPF8, POLR2B, SYF2, XAB2, HNRNPLL, HNRNPA3, SLU7, SART3, TSEN34, PHF5A, RBM28, DDX20, ZCCHC8, TFIP11, NUFIP1, HNRNPDL, PSKH1, POLR2F, DHX9, DHX16, LSM4, CELF3, HNRNPA1, AFF2, CELF1, USP39, CSTF3, SNRNP27, CELF4, DDX46, C1QBP, PRPF4, DNAJC8, ESRP2, DHX38, PLRG1, PPWD1, SRSF3, HNRNPUL1, ELAVL3, LSM6, TTF2, U2AF1L4, U2AF1, SNRPD2, SNRNP70, EFTUD2, MBNL1, CPSF2, CPSF1, SF3A3, TRA2A

Column: 41598_2019_47343_MOESM13_ESM.xls-Supplemental_Table_S9-Gene_Symbol
Caption: alternative splicing events are present in all comparisons with p < 0.01 (Supp. Table **S9**)  Table S9
Genes (41): VIPR1, SPOCD1, LZTR1, HNRNPD, SUCLA2, PFKM, MAGOHB, ASPH, SS18, PAX1, TCOF1, TENT2, P2RX5, IRF4, ZNF786, DPYD, IPO9, LOXL2, ZNF107, WIPF2, ACY1, NRIP3, STRN3, LSM6, HAT1, FAHD2B, ERCC1, POP4, CCNYL1, HGH1, ENTR1, DNAJC4, AIFM1, TRAPPC4, MAGOH, PCOLCE, CNPY3, IFRD2, DCUN1D5, WDR55, FDPS

Column: 41598_2019_47343_MOESM6_ESM.xls-Supplemental_Table_S2-Gene_Symbol_Node
Caption: a community-clustering algorithm (GLay) resulted in nine clusters (Supp. Fig. S1 and Supp. Table **S2**)  Table S2
Genes (231): GEMIN8, PHF5A, PCBP1, PPIG, PTBP2, SCAF1, TCERG1, HNRNPM, CDC40, SNRPA1, SF3A3, DHX38, TXNL4A, PRP4K, XAB2, SRSF5, POLR2D, RBM39, YBX1, PPM1G, THOC2, POLR2J, WDR77, SRSF7, PRPF8, SNRNP70, TIA1, SF3B2, THOC1, PRPF19, IVNS1ABP, TIAL1, SNRPD3, RPS13, HNRNPH2, DHX8, MTREX, SRPK1, SNRNP27, PTBP1, POLR2L, FXR1, SRSF3, CLK3, PRPF4, RBM8A, FRG1, HNRNPLL, NOVA1, RSRC1, CLNS1A, SRSF6, CELF2, LSM11, HNRNPDL, LSM2, KHDRBS3, DAZAP1, EFTUD2, CPSF2, PCBP2, ZRSR2, SON, TRA2A, DNAJC8, DHX15, CRNKL1, TARDBP, VIRMA, TOP1, SF3A2, SF3A1, SNRPA, SNRPD1, PRPF6, TRA2B, PPIE, PRPF18, SNRNP25, NUDT21, PRPF40A, RBM28, TNPO3, NCBP2, SART3, SLU7, LSM5, PRPF3, CWC15, DDX42, HNRNPUL1, RBM17, HNRNPK, CPSF1, SNRPD2, UPF1, HNRNPA3, CLK2, POLR2G, U2AF1, RBFOX1, U2AF2, PPIH, LSM10, POLR2A, PPP4R2, RBM5, HTATSF1, STRAP, LUC7L, SNRPC, TFIP11, ISY1, FUS, USP39, POLR2B, PRPF31, SF3B1, GEMIN7, KHDRBS1, LSM7, SNW1, HNRNPL, SNRNP40, RBM23, HNRNPA1, SMC1A, PRPF38A, SNRPN, PAPOLA, RBMX, EIF4A3, CPSF7, UPF2, DDX23, CLK1, PPIL1, RBM4B, ELAVL1, SNRPB2, POLR2I, CSTF1, QKI, CLASRP, HNRNPU, SRSF11, PLRG1, UPF3B, DDX20, SF3B3, SF3B5, HNRNPH3, HNRNPAB, HNRNPF, CDC5L, ARL6IP4, SF3B4, HNRNPD, RBM4, HNRNPC, SNRNP200, SRSF4, RBM15B, ZRANB2, RNPS1, DDX1, SMNDC1, SYNCRIP, KHDRBS2, TGS1, RBM25, SRSF2, GEMIN4, BARD1, MAGOHB, RBM10, HNRNPR, SRSF10, RALY, NONO, SNRPB, CIRSR, RBM22, SRPK2, NCBP1, SF1, SNRNP35, HNRNPA2B1, MAGOH, PPAN, LSM1, SRRM2, UPF3A, DHX9, DDX46, CD2BP2, UBL5, LUC7L3, DDX5, C1QBP, GEMIN5, HNRNPA0, KHSRP, SFPQ, HNRNPH1, FMR1, RBFOX2, SCNM1, POLR2E, AQR, POLR2H, POLR2F, SRRM1, SART1, LGALS3, POLR2C, SRSF9, PUF60, LSM6, WBP11, CPSF3, LSM4, ZCCHC8, PPIL3, LSM3, YTHDC1, GEMIN6, SRSF1, PNN, CSTF3, SNRPF
